Paper: PMC5386464
Gene lists read by software from the paper's tables and supplementary files (Rummagene). Names were converted to human gene symbols, whatever the organism studied; row order is not kept.

Column: cddis201714x3.xls-Table_S2-Table_S2_Primers_for_quantitative_PCR
Caption: Click here for additional data file
Genes (7): HPRT1, ID1, ID2, ID3, ID4, LPL, POLG

Column: cddis201714x4.xls-Table_S3-Unnamed_1
Caption: Click here for additional data file
Genes (73): ARRDC3, ASB1, ATP5F1A, ATP5F1B, ATP5F1C, ATP5MC1, ATP5MC2, ATP5MC3, ATP5ME, ATP5MF, ATP5MG, ATP5PB, ATP5PD, ATP5PF, ATP5PO, COX4I1, COX5A, COX5B, COX6A1, COX6A2, COX6B1, COX6C, COX7A2, COX7A2L, COX8A, COXFA4, CYB561D1, CYC1, CYCS, EDN1, GADD45B, HSPA1A, NDUFA10, NDUFA11, NDUFA2, NDUFA3, NDUFA5, NDUFA6, NDUFA8, NDUFAB1, NDUFB10, NDUFB2, NDUFB3, NDUFB4, NDUFB5, NDUFB6, NDUFB7, NDUFB8, NDUFB9, NDUFC1, NDUFC2, NDUFS1, NDUFS2, NDUFS3, NDUFS4, NDUFS5, NDUFS6, NDUFS7, NDUFS8, NDUFV1, NDUFV2, NDUFV3, PPA1, SDHA, SDHB, SDHC, SDHD, SLC25A25, UQCR11, UQCRC1, UQCRC2, UQCRFS1, UQCRQ
